Paper: PMC10351199
Gene lists read by software from the paper's tables and supplementary files (Rummagene). Names were converted to human gene symbols, whatever the organism studied; row order is not kept.

Column: 40246_2023_Article_512.pdf-4-MAPK
Genes (8): CDC42, CYCS, GSK3B, KRAS, MAP2K1, PRKCA, RAC1, RHOA
